Gene lists read by software from the paper's tables and supplementary files (Rummagene). Names were converted to human gene symbols, whatever the organism studied; row order is not kept.

Genes (10): AXIN2, BMP4, GAPDH, MT1F, MT1X, MT2A, SCG2, SLC16A6, SLC30A1, TSC22D3
Column: 41598_2024_74391_MOESM1_ESM.docx-0-Target_name

Genes (773): AACS, ABCA12, ABCA3, ABCB6, ABCC2, ABHD18, ABHD8, ABLIM1, ABTB3, ACACB, ACBD4, ACE, ACOT11, ACSL5, ACTL8, ADAM19, ADAM21, ADAMTS14, ADAMTS16, ADGRF1, ADGRG1, ADGRL2, ADRB1, AGER, AGO1, AGPAT4, AHNAK2, AKT3, ALCAM, ALDH1L1, ALDH2, AMFR, AMH, ANKRD22, ANKRD29, ANKRD6, ANO1, ANXA1, ANXA10, ANXA2, AOPEP, AP3S1, APAF1, APBB1, AQP3, ARHGAP24, ARHGAP29, ARHGDIB, ARHGEF19, ARL14EPL, ARL17B, ARL4C, ARTN, ARVCF, ATF4, ATG12, ATOX1, ATP2C2, ATP8B1, ATP9A, ATXN1, B3GALNT1, B3GALT5, B3GNT4, B4GALNT3, B4GALT6, BAIAP3, BCAM, BCL11A, BCL6, BDNF, BLACAT1, BMP4, BTN3A1, BTN3A2, BTNL9, C11orf24, C1QL3, C1R, C1orf116, C4B, CACFD1, CALB2, CAMK2D, CAMK2N2, CAPN5, CAPN6, CARD9, CARS1, CAV1, CAV2, CAVIN3, CCDC102A, CCDC146, CCDC149, CCDC28B, CCDC77, CCDC78, CCDC88A, CCDC9B, CD101, CD109, CD22, CD44, CD99, CDA, CDC25C, CDIN1, CDKN3, CEACAM1, CEMIP, CEP135, CEP170, CFAP74, CHAC1, CHD3, CHD5, CHRD, CHRNB1, CHST4, CHST6, CHST7, CILP2, CLDN3, CLIC3, CLMP, CLOCK, CLYBL, CMTM7, CNTNAP2, CNTNAP3, CNTNAP3B, CNTNAP3C, COBLL1, COL13A1, COL17A1, COL4A4, COL4A5, COL4A6, COL5A2, COL7A1, COMMD3-BMI1, COPS8, COQ2, CORO2B, CPEB2, CPEB3, CPLX1, CPT1B, CR2, CRACD, CRACR2B, CRAT, CROCC, CRPPA, CRYBG1, CRYM, CSKMT, CSPG5, CSTA, CTSC, CUEDC1, CYB5R2, CYP1B1, CYP24A1, CYSRT1, CYTH4, DACT1, DAPP1, DCLK1, DDIT4, DEF6, DENND2B, DENND5B, DEPP1, DGKE, DGKQ, DHRS2, DHTKD1, DKK1, DLG4, DLL4, DLX1, DMTN, DNAI4, DNAJC22, DOK3, DPP4, DPYSL2, DPYSL4, DSC2, DUSP6, DYNLT2B, ECM1, EHF, EIF2S3B, ELOVL6, EMB, EMP1, ENC1, ENKD1, ENO2, EPB41L4A, EPS8, ERAP2, ETV6, EXPH5, F2RL1, FA2H, FAM135A, FAR2, FBLIM1, FBN3, FBXO10, FBXO27, FBXO36, FCGBP, FGF9, FGFBP1, FGGY, FHAD1, FHDC1, FIP1L1, FKBP7, FKTN, FMNL3, FN3K, FNDC10, FOXO1, FRMD5, GAB2, GABPB2, GALNT10, GALNT14, GALNT5, GARIN5A, GATA3, GCNT3, GDF11, GDPD1, GFY, GGT7, GLDC, GLIPR1, GNAI1, GNAZ, GNB3, GNG4, GOLT1A, GPC4, GPR15, GPR162, GPR39, GPRC5C, GPSM3, GRAMD1B, GRAMD2A, GRB14, GREB1L, GRIN2B, GRIP1, GSDME, GSN, GSTM4, HAPLN3, HAS3, HBE1, HCN2, HCN3, HECW1, HEG1, HID1, HKDC1, HLA-DMB, HLA-DQB1, HLTF, HMGCS1, HMGN5, HNF1B, HNF4G, HPCAL1, HPSE, HRK, HS3ST3B1, HSPA13, HTR7, HYAL1, IAH1, ID2, IFI27L1, IFI44, IFIT2, IFITM1, IGF2R, IL15, IL17RE, IL18, IL18R1, IL20RA, ILDR2, INAVA, INPP4B, INSIG1, IRAK2, IRF5, IRS1, IRS2, ISM1, ITGA6, ITGA7, ITGB4, ITGB5, ITPKB, JAG1, JDP2, JRKL, KAZN, KCNAB1, KCNH3, KCNIP2, KCNK6, KCNN4, KHK, KIAA0040, KIF13B, KIF26B, KIF3C, KIRREL1, KLF12, KLHL21, KLK6, KLRC2, KLRC3, KLRK1, KRCC1, KRT34, KRT81, KSR1, LACTB2, LAMA2, LAMB1, LAMB3, LAMC2, LAMC3, LARP7, LCP1, LGALS1, LGR4, LHFPL6, LIF, LIPG, LIX1L, LMO2, LMO4, LONRF2, LPAR1, LRG1, LRP1, LRP1B, LRRC23, LRRC46, LRRCC1, LTBP2, LTK, LTN1, LYRM7, MACF1, MACROH2A2, MAGI1, MAL2, MALT1, MAMDC2, MAML2, MAML3, MAN1A1, MAN2B1, MAP1A, MAP2, MAP2K4, MAP7D1, MAPK11, MAPK8IP2, MAPRE3, MARCHF4, MARCKS, MATCAP1, MCAM, MCF2L, MEF2C, MEX3B, MIMS1, MKX, MLLT3, MLPH, MMP23B, MOB3B, MOSMO, MOSPD3, MPP7, MR1, MTUS1, MUC1, MUSK, MXD4, MXRA8, MYH15, MYH16, MYOM3, NAV3, NCALD, NCAM1, NDRG1, NDRG4, NECTIN3, NEDD4L, NEK3, NEO1, NES, NETO2, NFATC4, NHLRC3, NHS, NIBAN1, NIPAL2, NKD1, NLRP2, NME1-NME2, NMU, NOXO1, NPC2, NR2F1, NR5A2, NREP, NRIP1, NRM, NRP1, NRP2, NT5E, NTSR1, NUP88, OAS1, OCLN, ODAD2, OMA1, OR2A7, OR51B2, OR51B4, OR51B5, OSBPL1A, OSBPL7, OXCT1, P3H1, PABIR2, PABIR3, PACSIN1, PALM3, PAM, PAPOLG, PAQR6, PARD6A, PARP10, PARP11, PBX1, PBXIP1, PCBP4, PCK2, PCOLCE2, PDE11A, PDE4B, PDE9A, PDLIM5, PDZD7, PELI2, PERP, PET117, PGD, PHC1, PHC2, PHGDH, PIP4K2A, PKIB, PLA2G7, PLCB2, PLD1, PLEKHA7, PLEKHB1, PLGRKT, PLIN4, PLPP3, PLXNB1, PLXNB3, PMEL, PNPLA5, POLE4, POLR1E, PPP1R1A, PPP3CA, PRAG1, PRDM1, PRF1, PRKAA2, PRMT6, PRPS2, PRR36, PRSS23, PSAT1, PSMB9, PSORS1C1, PTER, PTGES3L, PTGS1, PTK6, PTK7, PTOV1, PWWP3B, PXMP4, RAB19, RAB31, RAB38, RAP1GDS1, RASA4B, RASD2, RASGEF1B, RASGRF1, RASSF2, RASSF3, RASSF8, RBBP8, RBP5, RDH10, RERG, RGL1, RGL3, RGPD8, RGS17, RGS2, RHOBTB3, RHPN1, RIMS2, RIMS3, RINL, RNF215, RNF43, ROCK1, RPP30, RPS6KA2, RPS6KA5, RRAGD, RTL8A, RTN4RL1, RYR1, S100A1, S100A14, S100A4, SACK1B, SAMD3, SATB1, SATB2, SAV1, SCN2A, SCUBE1, SEC63, SEMA3A, SEMA3B, SEMA3D, SEMA3G, SERINC2, SERPINB5, SERPINB8, SERPINE1, SERPINE2, SGK1, SGPP2, SH2B2, SH3BP4, SH3TC1, SH3TC2, SHANK2, SHISA4, SIAE, SIPA1L3, SLC15A1, SLC16A6, SLC16A9, SLC1A3, SLC20A1, SLC27A1, SLC27A3, SLC2A12, SLC2A3, SLC35A1, SLC35E2B, SLC37A2, SLC4A3, SLC51A, SLC52A3, SLC6A9, SLC71A1, SLC7A11, SLC7A8, SLIT2, SMARCA2, SMPD3, SMPDL3B, SMTN, SNRNP48, SNTB1, SNX30, SNX9, SOCS2, SORL1, SOX13, SOX4, SOX9, SPARC, SPATA17, SPATC1L, SPCS2, SPNS2, SPOP, SPP1, SPRY4, SPTSSB, SQLE, SQOR, SRPK1, SSU72, ST6GALNAC5, STN1, STXBP6, STYK1, SUMO3, SUN3, SUSD3, SYN2, SYNCRIP, SYT3, SYTL2, TAF12, TBC1D19, TBC1D9, TCN2, TECTA, TENM3, TGM2, TIAM1, TINAGL1, TIPARP, TLN2, TM4SF18, TM7SF2, TMC4, TMEM192, TMEM200A, TMEM221, TMEM255B, TMEM45A, TMOD1, TMSB4X, TMTC4, TNFRSF21, TNFRSF25, TNFSF12, TNFSF18, TNIK, TNS2, TNS4, TP53I3, TRAPPC2B, TRIM2, TRIM34, TRIM46, TRIM5, TRIM6, TRIML2, TRRAP, TSC22D1, TSEN15, TSHZ1, TSPAN13, TSPAN15, TSPAN18, TST, TUBA1A, TUBB4A, TWIST1, TXNRD1, UCP2, ULK2, UNC13D, USP2, VAMP1, VASH2, VCAN, VKORC1L1, VRK1, VSNL1, VWA5A, VWA5B2, WASF3, WASHC2C, WDR6, WNK2, WNT16, WSB2, ZBED2, ZBTB18, ZBTB20, ZBTB8B, ZC3H11B, ZC4H2, ZCRB1, ZDHHC11, ZDHHC2, ZDHHC21, ZFHX2, ZFP14, ZFP30, ZFP36L1, ZGLP1, ZHX2, ZMYND10, ZNF106, ZNF114, ZNF136, ZNF17, ZNF211, ZNF217, ZNF225, ZNF251, ZNF26, ZNF266, ZNF268, ZNF28, ZNF304, ZNF320, ZNF354A, ZNF365, ZNF385A, ZNF385B, ZNF416, ZNF417, ZNF440, ZNF446, ZNF45, ZNF462, ZNF468, ZNF485, ZNF487, ZNF493, ZNF530, ZNF532, ZNF541, ZNF547, ZNF548, ZNF551, ZNF566, ZNF585A, ZNF585B, ZNF586, ZNF607, ZNF608, ZNF613, ZNF704, ZNF711, ZNF724, ZNF738, ZNF75A, ZNF776, ZNF84, ZNF860, ZNF875, ZNF91
Column: 41598_2024_74391_MOESM2_ESM.xlsx-A_ATF4-def_vs_HCT116_ctrl-Supplementary_Table_2A_Contrast_ATF4-def_control_vs_HCT116_control; 41598_2024_74391_MOESM2_ESM.xlsx-A_ATF4-def_vs_HCT116_ctrl-Unnamed_1

Genes (780): AACS, ABCA12, ABCA3, ABCB6, ABCC2, ABHD18, ABHD8, ABLIM1, ABTB3, ACACB, ACBD4, ACE, ACOT11, ACSL5, ACTL8, ADAM19, ADAM21, ADAMTS14, ADAMTS16, ADGRF1, ADGRG1, ADGRL2, ADRB1, AGER, AGO1, AGPAT4, AHNAK2, AKT3, ALCAM, ALDH1L1, ALDH2, AMFR, AMH, ANKRD22, ANKRD29, ANKRD6, ANO1, ANXA1, ANXA10, ANXA2, AOPEP, AP3S1, APAF1, APBB1, AQP3, ARHGAP24, ARHGAP29, ARHGDIB, ARHGEF19, ARL14EPL, ARL17A, ARL17B, ARL4C, ARTN, ARVCF, ATF4, ATG12, ATOX1, ATP2C2, ATP8B1, ATP9A, ATXN1, B3GALNT1, B3GALT5, B3GNT4, B4GALNT3, B4GALT6, BAIAP3, BCAM, BCL11A, BCL6, BDNF, BLACAT1, BMP4, BTN3A1, BTN3A2, BTNL9, C11orf24, C1QL3, C1R, C1orf116, C4B, CACFD1, CALB2, CAMK2D, CAMK2N2, CAPN5, CAPN6, CARD9, CARS1, CAV1, CAV2, CAVIN3, CCDC102A, CCDC146, CCDC149, CCDC28B, CCDC77, CCDC78, CCDC88A, CCDC9B, CD101, CD109, CD22, CD44, CD99, CDA, CDC25C, CDIN1, CDKN3, CEACAM1, CEMIP, CEP135, CEP170, CFAP74, CHAC1, CHD3, CHD5, CHRD, CHRNB1, CHST4, CHST6, CHST7, CILP2, CLDN3, CLIC3, CLMP, CLOCK, CLYBL, CMTM7, CNTNAP2, CNTNAP3, CNTNAP3B, CNTNAP3C, COBLL1, COL13A1, COL17A1, COL4A4, COL4A5, COL4A6, COL5A2, COL7A1, COMMD3-BMI1, COPS8, COQ2, CORO2B, CPEB2, CPEB3, CPLX1, CPT1B, CR2, CRACD, CRACR2B, CRAT, CROCC, CRPPA, CRYBG1, CRYM, CSKMT, CSPG5, CSTA, CTSC, CUEDC1, CYB5R2, CYP1B1, CYP24A1, CYSRT1, CYTH4, DACT1, DAPP1, DCLK1, DDIT4, DEF6, DENND2B, DENND5B, DEPP1, DGKE, DGKQ, DHRS2, DHTKD1, DKK1, DLG4, DLL4, DLX1, DMTN, DNAI4, DNAJC22, DOK3, DPP4, DPYSL2, DPYSL4, DSC2, DUSP6, DYNLT2B, ECM1, EHF, EIF2S3B, ELOVL6, EMB, EMP1, ENC1, ENKD1, ENO2, EPB41L4A, EPS8, ERAP2, ETV6, EXPH5, F2RL1, FA2H, FAM135A, FAR2, FBLIM1, FBN3, FBXO10, FBXO27, FBXO36, FCGBP, FGF9, FGFBP1, FGGY, FHAD1, FHDC1, FIP1L1, FKBP7, FKTN, FMNL3, FN3K, FNDC10, FOXO1, FRMD5, GAB2, GABPB2, GALNT10, GALNT14, GALNT5, GARIN5A, GATA3, GCNT3, GDF11, GDPD1, GFY, GGT7, GLDC, GLIPR1, GNAI1, GNAZ, GNB3, GNG4, GOLT1A, GPC4, GPR15, GPR162, GPR39, GPRC5C, GPSM3, GRAMD1B, GRAMD2A, GRB14, GREB1L, GRIN2B, GRIP1, GSDME, GSN, GSTM4, HAPLN3, HAS3, HBE1, HCN2, HCN3, HECW1, HEG1, HID1, HKDC1, HLA-DMB, HLA-DQB1, HLTF, HMGCS1, HMGN5, HNF1B, HNF4G, HOMEZ, HPCAL1, HPSE, HRK, HS3ST3B1, HSPA13, HTR7, HYAL1, IAH1, ID2, IFI27L1, IFI44, IFIT2, IFITM1, IGF2R, IL15, IL17RE, IL18, IL18R1, IL20RA, ILDR2, INAVA, INPP4B, INSIG1, IRAK2, IRF5, IRS1, IRS2, ISM1, ITGA6, ITGA7, ITGB4, ITGB5, ITPKB, JAG1, JDP2, JRKL, KAZN, KCNAB1, KCNH3, KCNIP2, KCNK6, KCNN4, KHK, KIAA0040, KIF13B, KIF26B, KIF3C, KIRREL1, KLF12, KLHL21, KLK6, KLRC2, KLRC3, KLRC4-KLRK1, KLRK1, KRCC1, KRT34, KRT81, KSR1, LACTB2, LAMA2, LAMB1, LAMB3, LAMC2, LAMC3, LARP7, LCP1, LGALS1, LGR4, LHFPL6, LIF, LIPG, LIX1L, LMO2, LMO4, LOC100996709, LOC102723728, LONRF2, LPAR1, LRG1, LRP1, LRP1B, LRRC23, LRRC46, LRRCC1, LTBP2, LTK, LTN1, LYRM7, MACF1, MACROH2A2, MAGI1, MAL2, MALT1, MAMDC2, MAML2, MAML3, MAN1A1, MAN2B1, MAP1A, MAP2, MAP2K4, MAP7D1, MAPK11, MAPK8IP2, MAPRE3, MARCHF4, MARCKS, MATCAP1, MCAM, MCF2L, MEF2C, MEX3B, MIMS1, MKX, MLLT3, MLPH, MMP23B, MOB3B, MOSMO, MOSPD3, MPP7, MR1, MTUS1, MUC1, MUSK, MXD4, MXRA8, MYH15, MYOM3, NAV3, NCALD, NCAM1, NDRG1, NDRG4, NECTIN3, NEDD4L, NEK3, NEO1, NES, NETO2, NFATC4, NHLRC3, NHS, NIBAN1, NIPAL2, NKD1, NLRP2, NME1-NME2, NMU, NOMO2, NOXO1, NPC2, NR2F1, NR5A2, NREP, NRIP1, NRM, NRP1, NRP2, NT5E, NTSR1, NUP88, OAS1, OCLN, ODAD2, OMA1, OR2A7, OR51B2, OR51B4, OR51B5, OSBPL1A, OSBPL7, OXCT1, P3H1, PABIR2, PABIR3, PACSIN1, PALM3, PAM, PAPOLG, PAQR6, PARD6A, PARP10, PARP11, PBX1, PBXIP1, PCBP4, PCK2, PCOLCE2, PDE11A, PDE4B, PDE9A, PDLIM5, PDPK1, PDZD7, PELI2, PERP, PET117, PGD, PHC1, PHC2, PHGDH, PIP4K2A, PKIB, PLA2G7, PLCB2, PLD1, PLEKHA7, PLEKHB1, PLGRKT, PLIN4, PLPP3, PLXNB1, PLXNB3, PMEL, PNPLA5, POLE4, POLR1E, PPP1R1A, PPP3CA, PRAG1, PRDM1, PRF1, PRKAA2, PRMT6, PRPS2, PRR36, PRSS23, PSAT1, PSMB9, PSORS1C1, PTER, PTGES3L, PTGS1, PTK6, PTK7, PTOV1, PWWP3B, PXMP4, RAB19, RAB31, RAB38, RAP1GDS1, RASA4B, RASD2, RASGEF1B, RASGRF1, RASSF2, RASSF3, RASSF8, RBBP8, RBP5, RDH10, RERG, RGL1, RGL3, RGPD8, RGS17, RGS2, RHOBTB3, RHPN1, RIMS2, RIMS3, RINL, RNF215, RNF43, ROCK1, RPP30, RPS6KA2, RPS6KA5, RRAGD, RTL8A, RTN4RL1, RYR1, S100A1, S100A14, S100A4, SACK1B, SAMD3, SATB1, SATB2, SAV1, SCN2A, SCUBE1, SEC63, SEMA3A, SEMA3B, SEMA3D, SEMA3G, SERINC2, SERPINB5, SERPINB8, SERPINE1, SERPINE2, SGK1, SGPP2, SH2B2, SH3BP4, SH3TC1, SH3TC2, SHANK2, SHISA4, SIAE, SIPA1L3, SLC15A1, SLC16A6, SLC16A9, SLC1A3, SLC20A1, SLC27A1, SLC27A3, SLC2A12, SLC2A3, SLC35A1, SLC35E2B, SLC37A2, SLC4A3, SLC51A, SLC52A3, SLC6A9, SLC71A1, SLC7A11, SLC7A8, SLIT2, SMARCA2, SMPD3, SMPDL3B, SMTN, SNRNP48, SNTB1, SNX30, SNX9, SOCS2, SORL1, SOX13, SOX4, SOX9, SPARC, SPATA17, SPATC1L, SPCS2, SPNS2, SPOP, SPP1, SPRY4, SPTSSB, SQLE, SQOR, SRPK1, SSU72, ST6GALNAC5, STN1, STXBP6, STYK1, SUMO3, SUN3, SUSD3, SYN2, SYNCRIP, SYT3, SYTL2, TAF12, TBC1D19, TBC1D9, TBCEL-TECTA, TCN2, TECTA, TENM3, TGM2, TIAM1, TINAGL1, TIPARP, TLN2, TM4SF18, TM7SF2, TMC4, TMEM192, TMEM200A, TMEM221, TMEM255B, TMEM45A, TMOD1, TMSB4X, TMTC4, TNFRSF21, TNFRSF25, TNFSF12, TNFSF18, TNIK, TNS2, TNS4, TP53I3, TRAPPC2B, TRIM2, TRIM34, TRIM46, TRIM5, TRIM6, TRIML2, TRRAP, TSC22D1, TSEN15, TSHZ1, TSPAN13, TSPAN15, TSPAN18, TST, TUBA1A, TUBB4A, TWIST1, TXNRD1, UCP2, ULK2, UNC13D, USP2, VAMP1, VASH2, VCAN, VKORC1L1, VRK1, VSNL1, VWA5A, VWA5B2, WASF3, WASHC2C, WDR6, WNK2, WNT16, WSB2, ZBED2, ZBTB18, ZBTB20, ZBTB8B, ZC3H11B, ZC4H2, ZCRB1, ZDHHC11, ZDHHC2, ZDHHC21, ZFHX2, ZFP14, ZFP30, ZFP36L1, ZGLP1, ZHX2, ZMYND10, ZNF106, ZNF114, ZNF136, ZNF17, ZNF211, ZNF217, ZNF225, ZNF251, ZNF26, ZNF266, ZNF268, ZNF28, ZNF304, ZNF320, ZNF354A, ZNF365, ZNF385A, ZNF385B, ZNF416, ZNF417, ZNF440, ZNF446, ZNF45, ZNF462, ZNF468, ZNF485, ZNF487, ZNF493, ZNF530, ZNF532, ZNF541, ZNF547, ZNF548, ZNF551, ZNF566, ZNF585A, ZNF585B, ZNF586, ZNF607, ZNF608, ZNF613, ZNF704, ZNF711, ZNF724, ZNF738, ZNF75A, ZNF776, ZNF84, ZNF860, ZNF875, ZNF91
Column: 41598_2024_74391_MOESM2_ESM.xlsx-A_ATF4-def_vs_HCT116_ctrl-Unnamed_2

Genes (760): AADAC, ABCA12, ABCA3, ABCB1, ABCB6, ABCB9, ABCC2, ABLIM1, ABTB3, ACOT11, ACSL5, ACTL8, ADAM19, ADAM21, ADAM8, ADAMTS14, ADAMTS7, ADGRF1, ADGRG1, ADGRL2, ADGRV1, AGO1, AHNAK2, AKAP12, AKT3, ALCAM, ALDH1L1, ALDH2, ALPK1, AMFR, AMMECR1, AMOTL1, ANKHD1-EIF4EBP3, ANKRD22, ANKRD29, ANO1, ANTXR2, ANXA1, ANXA10, ANXA2, AOPEP, AP3S1, APOLD1, AQP3, ARC, ARHGAP11B, ARHGAP23, ARHGAP24, ARHGAP29, ARHGAP33, ARHGDIB, ARHGEF19, ARL14EPL, ARL4C, ARMCX5, ARSJ, ARTN, ASB13, ATF4, ATG12, ATP2C2, ATP6V1E2, ATP8B1, ATP9A, ATXN1, B3GALNT1, B3GALT5, B3GNT4, B3GNT7, BCAM, BCL11A, BCL11B, BDNF, BMP4, C11orf24, C11orf65, C16orf46, C1QL3, C1R, C1orf116, C2orf15, C4orf36, CACNB4, CALB2, CALML4, CAMK2D, CAMK2N2, CAPN6, CARD9, CARS1, CASTOR1, CAV1, CAV2, CAVIN2, CAVIN3, CCDC102A, CCDC149, CCDC77, CCDC88A, CCDC9B, CD101, CD109, CD22, CD274, CD44, CD99, CDA, CDC25C, CDC42EP2, CDIN1, CDK11A, CDK3, CDK6, CDKN2B, CDKN3, CEACAM1, CEL, CEMIP, CEP170, CFAP74, CHAC1, CHML, CHRNB1, CHST4, CHST6, CHST7, CILP2, CLDN3, CLMP, CLYBL, CMTM6, CMTM7, CNTLN, CNTNAP2, CNTNAP3, CNTNAP3B, CNTNAP3C, COBLL1, COL13A1, COL4A4, COL4A5, COL4A6, COL5A2, COL9A2, COPS8, CORO2B, CPEB2, CPEB3, CPED1, CPLX1, CROCC, CRYBG1, CSKMT, CSPG5, CSTA, CTSC, CUEDC1, CUX1, CYB5R2, CYP24A1, CYP39A1, CYSRT1, CYTH4, DAAM1, DAPP1, DCLK1, DDIT4, DDX60, DEF6, DENND2B, DEPP1, DGKE, DHRS2, DHTKD1, DNAAF4, DNAH6, DNAI4, DNM3, DNMBP, DOK3, DPP4, DPYSL4, DRAXIN, DRC3, DSC2, DSC3, DST, DUSP6, DYNC1H1, ECM1, EDAR, EDN1, EFNA5, EFNB2, EGFR, EHF, ELFN2, ELMOD1, ELOVL6, EMB, EMP1, ENC1, ENKD1, ENO2, EPB41L4A, EPS8, ERAP2, ETV6, F2RL1, F8, FAH, FAM161B, FAM3C, FAR2, FBLIM1, FBN3, FBXL17, FBXO10, FCSK, FGF1, FGF9, FGFBP1, FGGY, FHAD1, FHDC1, FIP1L1, FNDC10, FOLR1, FOSB, FOXO1, FRAS1, FRMD5, GABPB2, GAL, GALNT10, GALNT14, GALNT5, GAREM2, GARIN5A, GATA3, GCNT3, GDF11, GDPD1, GFY, GJB3, GK, GLDC, GLT8D2, GNAI1, GNG4, GOLGB1, GOLT1A, GPC2, GPC4, GPR15, GPR162, GPR39, GPRC5C, GRAMD1B, GRAMD2A, GRB14, GREB1, GREB1L, GRIN2B, GRIP1, GSDME, GSN, HAPLN3, HAS3, HBE1, HCN2, HECW1, HID1, HIPK2, HKDC1, HLA-DMB, HLA-DRA, HLTF, HNF1B, HNF4G, HOXA10, HOXA11, HOXC13, HOXC4, HPSE, HSF4, HSH2D, HSPA13, HTR7, HYAL1, IAH1, ID2, IFITM1, IKZF2, IL15, IL18, IL18R1, IL20RA, IL31RA, IL6R, ILDR2, INAVA, ING4, INPP4B, INSIG1, IRF5, IRS1, ITGA10, ITGA6, ITGA7, ITGB4, ITGB5, ITGB8, ITPKB, ITPR2, JAG1, JCAD, JDP2, KCNAB1, KCNC3, KCNG1, KCNH3, KCNK6, KCNN4, KIAA0040, KIAA1217, KIF13B, KIF26B, KIF3C, KIRREL1, KLF12, KLHL13, KLHL21, KLK6, KLRC2, KLRC3, KLRK1, KRCC1, KRT20, KRT34, KRT81, KRTCAP3, KSR1, L3MBTL1, LAMB1, LAMB3, LAMC2, LAMC3, LARP7, LGALS1, LGR4, LHFPL6, LIF, LIME1, LINGO1, LIPG, LIX1L, LMO4, LPAR1, LRG1, LRIG3, LRP1, LRP1B, LRRC46, LRRCC1, LTBP2, LTK, LTN1, LURAP1L, LYRM7, MACF1, MACROH2A2, MAGI1, MAL2, MALT1, MAMDC2, MAML2, MAN1A1, MAN2B1, MAP1A, MAP1B, MAP7D1, MAPK8IP2, MAPRE3, MARCKS, MAST4, MATN2, MBNL3, MC1R, MCAM, MCEE, MCF2L, MEF2C, MEGF6, MEGF8, MEX3B, MIMS1, MKI67, MKX, MLLT3, MOB3B, MORN1, MOSMO, MPP7, MR1, MSH4, MTUS1, MUC1, MUSK, MXRA8, MYCL, MYH15, MYH16, MYO7A, MYOM3, NAAA, NAV3, NCALD, NCAM1, NDRG1, NECTIN3, NEDD4L, NEK3, NEO1, NES, NIBAN1, NIPAL2, NKD1, NLRP2, NMU, NOTCH3, NOXO1, NPIPA5, NR2F1, NR4A1, NR4A2, NR4A3, NR5A2, NRARP, NREP, NRIP1, NRM, NRP1, NRP2, NT5E, NUDT7, NUP88, ODAD2, OLFM2, OMA1, OR51B2, OR51B4, OSBPL1A, OVOL1, P3H1, PABIR2, PABIR3, PACSIN1, PAG1, PALM3, PAM, PARP10, PARVA, PATL1, PBX1, PCDHGA10, PCK2, PCOLCE2, PDE10A, PDE11A, PDE4B, PDGFB, PDLIM5, PDZD7, PELI2, PERP, PGD, PHC1, PHGDH, PIM1, PKIB, PLA2G7, PLCB2, PLD1, PLEKHA7, PLEKHB1, PLGRKT, PLPP3, PLTP, PLXNB1, PMEL, PNPLA5, POLE4, POLR1E, PPIL6, PPP1R1A, PPP3CA, PRAG1, PRELID2, PRF1, PRKAA2, PRKCG, PRMT6, PRPS2, PRR36, PRSS23, PRSS53, PSAT1, PSMB9, PSORS1C1, PSPH, PTER, PTGES3L, PTGS1, PTGS2, PTK7, PWWP3B, PXMP4, RAB19, RAB31, RAB38, RAB3B, RAP1GDS1, RASSF2, RASSF3, RASSF8, RBBP8, RBM24, RDH10, RERG, RGS2, RHPN1, RIMS2, RINL, RIOX1, RNF217, RNF43, ROCK2, RPP25, RPP30, RPS6KA5, RTL8A, RTN4RL1, RYR1, S100A14, SACK1B, SAMD3, SATB1, SATB2, SAV1, SCML1, SCN2A, SCRIB, SCUBE1, SEC63, SEMA3A, SEMA3B, SEMA3D, SERINC2, SERPINA1, SERPINB5, SERPINB8, SERPINE1, SERTAD4, SETMAR, SGK1, SGO2, SH2B2, SH2D5, SH3BP4, SH3TC2, SHISA4, SHROOM2, SIAE, SLC15A1, SLC16A6, SLC1A3, SLC20A1, SLC25A15, SLC27A1, SLC2A12, SLC2A3, SLC35A1, SLC37A2, SLC4A3, SLC52A3, SLC6A9, SLC71A1, SLIT2, SLK, SMAD7, SMARCA1, SMARCA2, SMPD3, SMPDL3B, SMTN, SNTB1, SNX30, SNX9, SORL1, SOX13, SOX4, SOX9, SPARC, SPATA13, SPATC1L, SPCS2, SPON1, SPOP, SPP1, SPRY4, SPTB, SPTBN2, SPTSSB, SQLE, SQOR, SSC4D, SSTR5, ST6GALNAC5, STN1, STXBP6, STYK1, SULT1A1, SUMO3, SUN3, SUSD3, SYNCRIP, SYNE1, SYNE2, SYT11, SYT3, SYTL2, TAGLN2, TBC1D19, TCN2, TENM3, TENT5B, TESC, TGM2, THRB, TIAM1, TINAGL1, TLN2, TM4SF18, TM7SF2, TMC4, TMCC3, TMEM192, TMEM200A, TMEM221, TMEM64, TMSB4X, TMT1A, TMTC1, TNFRSF21, TNFRSF25, TNFSF12, TNFSF18, TNFSF4, TNIK, TNS4, TOMM5, TP53I3, TP73, TRAPPC2B, TRIM2, TRIM34, TRIM5, TRIM6, TRIML2, TSC22D1, TSHZ1, TSPAN13, TSPAN18, TTBK2, TUBA1A, TWIST1, TXNRD1, UCP2, UNC13D, USP2, VANGL2, VCAN, VSIG10, VSNL1, VWA5A, VWA5B2, VWA7, WARS2, WASF3, WASHC2C, WDR6, WNK2, WNT10B, WNT16, WNT3, WSB2, WWC2, YARS1, YPEL3, ZBED2, ZBTB18, ZBTB5, ZC3H11B, ZC4H2, ZCRB1, ZDHHC11, ZDHHC2, ZDHHC21, ZFP14, ZFP30, ZFP36L1, ZHX2, ZNF106, ZNF136, ZNF211, ZNF217, ZNF225, ZNF230, ZNF251, ZNF26, ZNF266, ZNF268, ZNF28, ZNF304, ZNF320, ZNF385A, ZNF385B, ZNF416, ZNF417, ZNF440, ZNF45, ZNF462, ZNF468, ZNF480, ZNF485, ZNF487, ZNF493, ZNF516, ZNF530, ZNF541, ZNF547, ZNF548, ZNF551, ZNF566, ZNF585A, ZNF585B, ZNF586, ZNF607, ZNF608, ZNF613, ZNF704, ZNF708, ZNF711, ZNF724, ZNF816, ZNF84, ZNF875, ZNF91, ZSCAN12
Column: 41598_2024_74391_MOESM2_ESM.xlsx-B_ATF4-def_vs_HCT116_DMSO2-Supplementary_Table_2B_Contrast_ATF4-def_DMSO_2h_vs_HCT116_DMSO_2h; 41598_2024_74391_MOESM2_ESM.xlsx-B_ATF4-def_vs_HCT116_DMSO2-Unnamed_1

Genes (764): AADAC, ABCA12, ABCA3, ABCB1, ABCB6, ABCB9, ABCC2, ABLIM1, ABTB3, ACOT11, ACSL5, ACTL8, ADAM19, ADAM21, ADAM8, ADAMTS14, ADAMTS7, ADGRF1, ADGRG1, ADGRL2, ADGRV1, AGO1, AHNAK2, AKAP12, AKT3, ALCAM, ALDH1L1, ALDH2, ALPK1, AMFR, AMMECR1, AMOTL1, ANKHD1-EIF4EBP3, ANKRD22, ANKRD29, ANO1, ANTXR2, ANXA1, ANXA10, ANXA2, AOPEP, AP3S1, APOLD1, AQP3, ARC, ARHGAP11B, ARHGAP23, ARHGAP24, ARHGAP29, ARHGAP33, ARHGDIB, ARHGEF19, ARL14EPL, ARL4C, ARMCX5, ARSJ, ARTN, ASB13, ATF4, ATG12, ATP2C2, ATP6V1E2, ATP8B1, ATP9A, ATXN1, B3GALNT1, B3GALT5, B3GNT4, B3GNT7, BCAM, BCL11A, BCL11B, BDNF, BMP4, C11orf24, C11orf65, C16orf46, C1QL3, C1R, C1orf116, C2orf15, C4orf36, CACNB4, CALB2, CALML4, CAMK2D, CAMK2N2, CAPN6, CARD9, CARS1, CASTOR1, CAV1, CAV2, CAVIN2, CAVIN3, CCDC102A, CCDC149, CCDC77, CCDC88A, CCDC9B, CD101, CD109, CD22, CD274, CD44, CD99, CDA, CDC25C, CDC42EP2, CDIN1, CDK11A, CDK3, CDK6, CDKN2B, CDKN3, CEACAM1, CEL, CEMIP, CEP170, CFAP74, CHAC1, CHML, CHRNB1, CHST4, CHST6, CHST7, CILP2, CLDN3, CLMP, CLYBL, CMTM6, CMTM7, CNTLN, CNTNAP2, CNTNAP3, CNTNAP3B, CNTNAP3C, COBLL1, COL13A1, COL4A4, COL4A5, COL4A6, COL5A2, COL9A2, COPS8, CORO2B, CPEB2, CPEB3, CPED1, CPLX1, CROCC, CRYBG1, CSKMT, CSPG5, CSTA, CTSC, CUEDC1, CUX1, CYB5R2, CYP24A1, CYP39A1, CYSRT1, CYTH4, DAAM1, DAPP1, DCLK1, DDIT4, DDX60, DEF6, DENND2B, DEPP1, DGKE, DHRS2, DHTKD1, DNAAF4, DNAH6, DNAI4, DNM3, DNMBP, DOK3, DPP4, DPYSL4, DRAXIN, DRC3, DSC2, DSC3, DST, DUSP6, DYNC1H1, ECM1, EDAR, EDN1, EFNA5, EFNB2, EGFR, EHF, ELFN2, ELMOD1, ELOVL6, EMB, EMP1, ENC1, ENKD1, ENO2, EPB41L4A, EPS8, ERAP2, ETV6, F2RL1, F8, FAH, FAM161B, FAM3C, FAR2, FBLIM1, FBN3, FBXL17, FBXO10, FCSK, FGF1, FGF9, FGFBP1, FGGY, FHAD1, FHDC1, FIP1L1, FNDC10, FOLR1, FOSB, FOXO1, FRAS1, FRMD5, GABPB2, GAL, GALNT10, GALNT14, GALNT5, GAREM2, GARIN5A, GATA3, GCNT3, GDF11, GDPD1, GFY, GJB3, GK, GLDC, GLT8D2, GNAI1, GNG4, GOLGB1, GOLT1A, GPC2, GPC4, GPR15, GPR162, GPR39, GPRC5C, GRAMD1B, GRAMD2A, GRB14, GREB1, GREB1L, GRIN2B, GRIP1, GSDME, GSN, HAPLN3, HAS3, HBE1, HCN2, HECW1, HID1, HIPK2, HKDC1, HLA-DMB, HLA-DRA, HLTF, HNF1B, HNF4G, HOXA10, HOXA11, HOXC13, HOXC4, HPSE, HSF4, HSH2D, HSPA13, HTR7, HYAL1, IAH1, ID2, IFITM1, IKZF2, IL15, IL18, IL18R1, IL20RA, IL31RA, IL6R, ILDR2, INAVA, ING4, INPP4B, INSIG1, IRF5, IRS1, ITGA10, ITGA6, ITGA7, ITGB4, ITGB5, ITGB8, ITPKB, ITPR2, JAG1, JCAD, JDP2, KCNAB1, KCNC3, KCNG1, KCNH3, KCNK6, KCNN4, KIAA0040, KIAA1217, KIF13B, KIF26B, KIF3C, KIRREL1, KLF12, KLHL13, KLHL21, KLK6, KLRC2, KLRC3, KLRC4-KLRK1, KLRK1, KRCC1, KRT20, KRT34, KRT81, KRTCAP3, KSR1, L3MBTL1, LAMB1, LAMB3, LAMC2, LAMC3, LARP7, LGALS1, LGR4, LHFPL6, LIF, LIME1, LINGO1, LIPG, LIX1L, LMO4, LOC102723728, LPAR1, LRG1, LRIG3, LRP1, LRP1B, LRRC46, LRRCC1, LTBP2, LTK, LTN1, LURAP1L, LYRM7, MACF1, MACROH2A2, MAGI1, MAL2, MALT1, MAMDC2, MAML2, MAN1A1, MAN2B1, MAP1A, MAP1B, MAP7D1, MAPK8IP2, MAPRE3, MARCKS, MAST4, MATN2, MBNL3, MC1R, MCAM, MCEE, MCF2L, MEF2C, MEGF6, MEGF8, MEX3B, MIMS1, MKI67, MKX, MLLT3, MOB3B, MORN1, MOSMO, MPP7, MR1, MSH4, MTUS1, MUC1, MUSK, MXRA8, MYCL, MYH15, MYO7A, MYOM3, NAAA, NAV3, NCALD, NCAM1, NDRG1, NECTIN3, NEDD4L, NEK3, NEO1, NES, NIBAN1, NIPAL2, NKD1, NLRP2, NMU, NOMO2, NOTCH3, NOXO1, NPIPA5, NR2F1, NR4A1, NR4A2, NR4A3, NR5A2, NRARP, NREP, NRIP1, NRM, NRP1, NRP2, NT5E, NUDT7, NUP88, ODAD2, OLFM2, OMA1, OPN3, OR51B2, OR51B4, OSBPL1A, OVOL1, P3H1, PABIR2, PABIR3, PACSIN1, PAG1, PALM3, PAM, PARP10, PARVA, PATL1, PBX1, PCDHGA10, PCK2, PCOLCE2, PDE10A, PDE11A, PDE4B, PDGFB, PDLIM5, PDPK1, PDZD7, PELI2, PERP, PGD, PHC1, PHGDH, PIM1, PKIB, PLA2G7, PLCB2, PLD1, PLEKHA7, PLEKHB1, PLGRKT, PLPP3, PLTP, PLXNB1, PMEL, PNPLA5, POLE4, POLR1E, PPIL6, PPP1R1A, PPP3CA, PRAG1, PRELID2, PRF1, PRKAA2, PRKCG, PRMT6, PRPS2, PRR36, PRSS23, PRSS53, PSAT1, PSMB9, PSORS1C1, PSPH, PTER, PTGES3L, PTGS1, PTGS2, PTK7, PWWP3B, PXMP4, RAB19, RAB31, RAB38, RAB3B, RAP1GDS1, RASSF2, RASSF3, RASSF8, RBBP8, RBM24, RDH10, RERG, RGS2, RHPN1, RIMS2, RINL, RIOX1, RNF217, RNF43, ROCK2, RPP25, RPP30, RPS6KA5, RTL8A, RTN4RL1, RYR1, S100A14, SACK1B, SAMD3, SATB1, SATB2, SAV1, SCML1, SCN2A, SCRIB, SCUBE1, SEC63, SEMA3A, SEMA3B, SEMA3D, SERINC2, SERPINA1, SERPINB5, SERPINB8, SERPINE1, SERTAD4, SETMAR, SGK1, SGO2, SH2B2, SH2D5, SH3BP4, SH3TC2, SHISA4, SHROOM2, SIAE, SLC15A1, SLC16A6, SLC1A3, SLC20A1, SLC25A15, SLC27A1, SLC2A12, SLC2A3, SLC35A1, SLC37A2, SLC4A3, SLC52A3, SLC6A9, SLC71A1, SLIT2, SLK, SMAD7, SMARCA1, SMARCA2, SMPD3, SMPDL3B, SMTN, SNTB1, SNX30, SNX9, SORL1, SOX13, SOX4, SOX9, SPARC, SPATA13, SPATC1L, SPCS2, SPON1, SPOP, SPP1, SPRY4, SPTB, SPTBN2, SPTSSB, SQLE, SQOR, SSC4D, SSTR5, ST6GALNAC5, STN1, STXBP6, STYK1, SULT1A1, SUMO3, SUN3, SUSD3, SYNCRIP, SYNE1, SYNE2, SYT11, SYT3, SYTL2, TAGLN2, TBC1D19, TCN2, TENM3, TENT5B, TESC, TGM2, THRB, TIAM1, TINAGL1, TLN2, TM4SF18, TM7SF2, TMC4, TMCC3, TMEM192, TMEM200A, TMEM221, TMEM64, TMSB4X, TMT1A, TMTC1, TNFRSF21, TNFRSF25, TNFSF12, TNFSF18, TNFSF4, TNIK, TNS4, TOMM5, TP53I3, TP73, TRAPPC2B, TRIM2, TRIM34, TRIM5, TRIM6, TRIML2, TSC22D1, TSHZ1, TSPAN13, TSPAN18, TTBK2, TUBA1A, TWIST1, TXNRD1, UCP2, UNC13D, USP2, VANGL2, VCAN, VSIG10, VSNL1, VWA5A, VWA5B2, VWA7, WARS2, WASF3, WASHC2C, WDR6, WNK2, WNT10B, WNT16, WNT3, WSB2, WWC2, YARS1, YPEL3, ZBED2, ZBTB18, ZBTB5, ZC3H11B, ZC4H2, ZCRB1, ZDHHC11, ZDHHC2, ZDHHC21, ZFP14, ZFP30, ZFP36L1, ZHX2, ZNF106, ZNF136, ZNF211, ZNF217, ZNF225, ZNF230, ZNF251, ZNF26, ZNF266, ZNF268, ZNF28, ZNF304, ZNF320, ZNF385A, ZNF385B, ZNF416, ZNF417, ZNF440, ZNF45, ZNF462, ZNF468, ZNF480, ZNF485, ZNF487, ZNF493, ZNF516, ZNF530, ZNF541, ZNF547, ZNF548, ZNF551, ZNF566, ZNF585A, ZNF585B, ZNF586, ZNF607, ZNF608, ZNF613, ZNF704, ZNF708, ZNF711, ZNF724, ZNF816, ZNF84, ZNF875, ZNF91, ZSCAN12
Column: 41598_2024_74391_MOESM2_ESM.xlsx-B_ATF4-def_vs_HCT116_DMSO2-Unnamed_2

Paper: PMC11447041 (part 1 of 5)
